Paper: PMC8537117
Source: Rummagene, which extracts columns of genes from supplementary tables. Genes are given as human symbols even where the study used another organism, and not in the table's order.

Column: jof-07-00849.nxml--Patient_Code
Caption: prior exposure to MPA (control group). Patient characteristics are summarized in Table 1 and **Table 2**  Characteristics of the 16 control patients without prior exposure to mycophenolic acidC1C2C3C4C5C6C7C8C9C10C11C12C13C14C15C16
Genes (10): PLAC8, C2, C7, C3, C6, C9, SUPT20H, C5, C12orf57, C4A
